Paper: PMC12122655
Gene lists read by software from the paper's tables and supplementary files (Rummagene). Names were converted to human gene symbols, whatever the organism studied; row order is not kept.

Column: 405_2024_Article_9198.nxml-Table_4-Electrodes
Genes (8): C12orf57, C2, C3, C4A, C5, C6, C7, C9
